Paper: PMC7822923
Gene lists read by software from the paper's tables and supplementary files (Rummagene). Names were converted to human gene symbols, whatever the organism studied; row order is not kept.

Column: 41467_2020_Article_20750.nxml--Gene
Caption: KDA on the GLD network resulted in the identification of 4 KDGs (LSS, DHCR7, HMGSC**1**)  Top 15 Key Driver Genes based on a weighted scoreLSSDHCR7HMGCS1IDI1TMEM97SC5DACACBMVKMMABCYP51A1MRPS15PTPRJABCC6SNAI3-AS1SPG7
Genes (14): ABCC6 ACACB CYP51A1 DHCR7 HMGCS1 IDI1 LSS MMAB MRPS15 MVK PTPRJ SC5D SPG7 TMEM97

Column: 41467_2020_20750_MOESM12_ESM.xlsx-STARNET_LIV_MetaXcan_Results_tx-gene_name
Caption: FADS2, MMAB, and MVK, and TG (FADS1, FADS2, VPS37D; FDR < 5%; Supplementary Data **9**)  Supplementary Data 9
Genes (8): DHCR7 FADS1 FADS2 FLVCR1 LSS MMAB MVK VPS37D

Column: 41467_2020_20750_MOESM14_ESM.xlsx-GoldExpandedBN-geneName
Caption: only two genes were overlapping across all four networks: LSS and HMGCS1 (Supplementary Data **11**)  Supplementary Data 11
Genes (10): DHCR7 HMGCS1 IDI1 ITGB5 LSS PIKFYVE RPS6KB1 SC5D TMEM97 UGT2B4

Column: 41467_2020_20750_MOESM14_ESM.xlsx-GlobalBN-geneName
Caption: only two genes were overlapping across all four networks: LSS and HMGCS1 (Supplementary Data **11**)  Supplementary Data 11
Genes (56): ABCC6 ACACB ACAP3 AP2A2 ATAD3B ATG4B ATP5F1C ATP5MG CCDC57 CEP170B CLCN7 CYP51A1 DGAT2 DHCR7 DNMT3L FHIP2B FOXN2 GALNT1 HAGH HMGCS1 IDI1 IL17RC INTS1 LSS MAN2C1 MAP3K11 MGRN1 MMAB MRPL54 MRPS15 MVK MYORG NAPEPLD NCLN NDUFB2 NDUFV1 PARK7 PFKL PTPRJ RHOT2 SC5D SDF4 SDHA SHROOM1 SKIC2 SLC30A9 SPG7 TELO2 THUMPD1 TIMM13 TM9SF2 TMED9 TMEM97 TMPRSS6 TRAPPC14 UQCRC2
